Paper: PMC8023140
Source: Rummagene, which extracts columns of genes from supplementary tables. Genes are given as human symbols even where the study used another organism, and not in the table's order.

Column: ACTA-91-05.nxml--Gene
Caption: genetically heterogeneous. Inheritance can be autosomal dominant or recessive or X-linked recessive or dominant (**Table 1**)  Syndromes characterized by epilepsy for which the genetic basis is known.AD = Autosomal dominant; AR = Autosomal recessive; ADSLD = Adenyl succinase deficiency; AHC = Alternating hemiplegia of childhood; AS = Angelman syndrome; BFIS = Benign familial infantile seizures; BFNS = Benign familial neonatal seizures; CADEDS = Cerebellar atrophy, developmental delay, seizures; CCDS = Cerebral creatine deficiency syndrome; CLN = neuronal ceroid lipofuscinosis; DOORS = Deafness, onychodystrophy, osteodystrophy, mental retardation, seizures syndrome; EA = Episodic ataxia; EEOC = childhood-onset epileptic encephalopathy; EIEE = Early infantile epileptic encephalopathy; EKD = Episodic kinesigenic dyskinesia; ENFL = Nocturnal frontal lobe epilepsy; EPD = Pyridoxine-dependent epilepsy; EPM = Progressive myoclonic epilepsy; EPRPDC = Rolandic epilepsy with paroxysmal exercise-induced dystonia and writer’s cramp; ETL = Familial temporal lobe epilepsy; FCORD = Focal cortical dysplasia; FEB = Familial febrile seizures; FESD = Focal epilepsy with speech disorder with/without mental retardation; FHM = Familial hemiplegic migraine; FIME = Familial infantile myoclonic epilepsy; GEFSP = Generalized epilepsy with febrile seizures plus; GLUT1DS = GLUT1 deficiency syndrome; HPMRS = Hyperphosphatasia with mental retardation syndrome; ICCA = Familial infantile convulsions with paroxysmal choreoathetosis; KDVS = Koolen-De Vries syndrome; KLEFS = Kleefstra syndrome; MAE = Myoclonic-atonic epilepsy; MCAHS = Multiple congenital anomalies-hypotonia-seizures syndrome; MCSZ = Microcephaly, seizures, developmental delay; MEDS = Microcephaly, epilepsy, diabetes syndrome; MICPCH = Mental retardation and microcephaly with pontine and cerebellar hypoplasia; MOWS = Mowat-Wilson syndrome; MRD = Mental retardation; MRX = X-linked mental retardation; MRXSCH = Syndromic X-linked mental retardation, Christianson type; MRXSH = Syndromic X-linked mental retardation, Hedera type; MTDPS = Mitochondrial DNA depletion syndrome; MYOCL = Familial myoclonus; NDHMSD/R = autosomal dominant/recessive neurodevelopmental disorder with or without hyperkinetic movements and seizures; NEDCAS = Neurodevelopmental disorder with cerebellar atrophy with/without seizures; NBIA = Neurodegeneration with brain iron accumulation; PMSE = Polyhydramnios, megalencephaly, symptomatic epilepsy; PNKD = Paroxysmal nonkinesigenic dyskinesia with/without generalized epilepsy; PNPOD = Pyridoxamine 5-prime-phosphate oxidase deficiency; PTHS/L = Pitt-Hopkins syndrome/-like; PVNH = Periventricular nodular heterotopia; RESDX = X-linked Rolandic epilepsy, mental retardation, speech dyspraxia; RMFSL = Lethal neonatal rigidity and multifocal seizure syndrome; RTT = Rett syndrome; SANDO = Sensory ataxic neuropathy, dysarthria, ophthalmoparesis; SESAMES = Seizures, sensorineural deafness, ataxia, mental retardat [...]
Genes (96): BRAT1 GRIN1 IQSEC2 EHMT1 CLN3 ARX SCARB2 CHRNA2 STRADA ATP1A2 SCN9A PCDH19 SLC6A8 DNAJC5 ZEB2 NHLRC1 PRICKLE1 ABAT CLN8 FOXG1 DNM1 SPTAN1 TSC2 CSTB SYNGAP1 ALG13 CLN6 KCNQ3 CDKL5 PNPO KANSL1 ATP1A3 GATM SMC1A TSC1 KCNA1 SLC19A3 GRIN2A CLN5 GABRB3 SCN2A MECP2 SCN1A SCN8A ATP6AP2 STXBP1 CHRNB2 TCF4 PIGA CPA6 PRRT2 CACNA1A CTSD WDR45 GRIN2B MFSD8 DYRK1A EPM2A PPT1 CHD2 CHRNA4 ADSL PIGO SLC2A1 SLC25A22 PLCB1 POLG ARHGEF9 MTOR FOLR1 FLNA ASAH1 CASK HNRNPU SLC6A1 PIGN TPP1 SRPX2 UBE3A ALDH7A1 GABRA1 CNTNAP2 KCNJ10 TBC1D24 KCNMA1 IER3IP1 KCTD7 SLC9A6 GOSR2 MBD5 KCNQ2 LGI1 MEF2C GAMT PNKP WWOX

Column: ACTA-91-05.nxml--Disease
Genes (58): CACNA1A GATM GRIN2B CNTNAP2 DNAJC5 ASAH1 MFSD8 WDR45 SLC6A1 ARHGEF9 ARX SLC25A22 HNRNPU SLC19A3 DNM1 PPT1 ALDH7A1 ALG13 SPTAN1 PIGA ATP6AP2 IQSEC2 GABRB3 SCARB2 CLN3 SRPX2 MBD5 MECP2 CDKL5 SCN9A TCF4 SLC9A6 TPP1 IER3IP1 GOSR2 PIGO KCTD7 PCDH19 ATP1A3 DYRK1A CHD2 GAMT SYNGAP1 WWOX SLC6A8 EHMT1 GABRA1 PIGN PRICKLE1 PNKP GRIN2A PLCB1 KANSL1 STRADA CLN5 CTSD CASK SMC1A
